Paper: PMC6903450 (part 5 of 5)
Source: Rummagene, which extracts columns of genes from supplementary tables. Genes are given as human symbols even where the study used another organism, and not in the table's order.

Column: JCSM-10-1295-s013.xlsx-B-UCSC_RefGene_Name
Caption: control while 37 pathways showed unadjusted significance (P value < 0.05) (Supporting Information, Table **S4A**)  Table S4. Supporting Information  Click here for additional data file
Genes (23): ADCY3 ITPR3 GNG7 RYR2 PIK3R5 GABARAP PPARGC1A HDAC4 SMAD3 CALM2 ADCY9 MYLK3 GABARAPL2 GNAI2 PIK3R4 PRKAG3 PRKACA CCND1 ACTA2 AKT2 GNAQ MTOR PRKAB2

Column: JCSM-10-1295-s013.xlsx-B-Gene_Symbol
Caption: control while 37 pathways showed unadjusted significance (P value < 0.05) (Supporting Information, Table **S4A**)  Table S4. Supporting Information  Click here for additional data file
Genes (40): CCND1 ITPR3 AKT2 PRKAG1 MYLK3 PIK3R5 GABARAP RYR2 CALM2 GNB1 PRKAB2 ADCY9 PRKAG2 GABARAPL2 ADCY7 GNAQ GNG7 GNAI2 PRKAG3 ADCY3 RAF1 RRAS2 PIK3R4 MYLK PPARGC1A GNG2 MEF2B HDAC4 HDAC5 ACTA2 SMAD3 PRKACA APLNR MTOR PRKAA1 MEF2A PLAT PDE3B ITPR1 NOS1

Column: JCSM-10-1295-s013.xlsx-C-UCSC_RefGene_Name
Caption: control while 37 pathways showed unadjusted significance (P value < 0.05) (Supporting Information, Table **S4A**)  Table S4. Supporting Information  Click here for additional data file
Genes (15): CCND1 RYR2 ITPR3 CALM2 GABARAP GNAI2 GABARAPL2 PRKAG3 HDAC4 ADCY3 GNG7 AKT2 PRKACA PIK3R5 PRKAB2

Column: JCSM-10-1295-s013.xlsx-C-Gene_Symbol; JCSM-10-1295-s013.xlsx-D-Gene_Symbol
Caption: control while 37 pathways showed unadjusted significance (P value < 0.05) (Supporting Information, Table **S4A**)  Table S4. Supporting Information  Click here for additional data file
Genes (27): MYLK RYR2 MEF2A PRKAB2 AKT2 ITPR3 PRKAG3 GABARAP ITPR1 HDAC4 CALM2 GABARAPL2 RRAS2 ADCY3 NOS1 HDAC5 CCND1 GNG2 PRKAA1 PRKACA PRKAG1 GNG7 PDE3B GNAI2 PIK3R5 RAF1 PLAT

Column: JCSM-10-1295-s013.xlsx-E-UCSC_RefGene_Name
Caption: control while 37 pathways showed unadjusted significance (P value < 0.05) (Supporting Information, Table **S4A**)  Table S4. Supporting Information  Click here for additional data file
Genes (11): GNAQ PPARGC1A HDAC4 MYLK3 ITPR3 SMAD3 ACTA2 PIK3R4 MTOR ADCY3 ADCY9

Column: JCSM-10-1295-s013.xlsx-E-Gene_Symbol; JCSM-10-1295-s013.xlsx-F-Gene_Symbol
Caption: control while 37 pathways showed unadjusted significance (P value < 0.05) (Supporting Information, Table **S4A**)  Table S4. Supporting Information  Click here for additional data file
Genes (18): ACTA2 ADCY3 ITPR1 MEF2B PRKAG2 GNB1 ITPR3 HDAC5 PIK3R4 HDAC4 ADCY7 MTOR MYLK3 ADCY9 PPARGC1A GNAQ SMAD3 APLNR

Column: JCSM-10-1295-s013.xlsx-G-Gene_Symbol
Caption: control while 37 pathways showed unadjusted significance (P value < 0.05) (Supporting Information, Table **S4A**)  Table S4. Supporting Information  Click here for additional data file
Genes (5): ITPR1 HDAC5 ADCY3 ITPR3 HDAC4
